Paper: PMC12143139
Source: Rummagene, which extracts columns of genes from supplementary tables. Genes are given as human symbols even where the study used another organism, and not in the table's order.

Column: mmc1.pdf-2-DEGs_Aut_Up_1; mmc4.pdf-13-DEGs_Aut_Up_1
Genes (18): CXorf38, PIR, LHFPL1, PRPS1, RBBP7, ARSL, SHROOM2, CD99, NAP1L3, CTPS2, POLA1, SYAP1, REPS2, PLP2, MPP1, ALG13, GYG2, TXLNG

Column: mmc2.xlsx-Table_S2-gene_name
Genes (585): HDAC8, FUNDC2, PPP2R3B, TMEM187, FUNDC1, ERAS, SYP, ARMCX5, IL13RA1, ARSL, CD99L2, CXorf38, AMOT, PBDC1, FHL1, PRKX, MAGEB17, AKAP17A, MAP7D3, GABRQ, PLCXD1, KCND1, LRCH2, IL1RAPL2, FATE1, WDR13, KDM5C, TBC1D25, ENOX2, DDX3X, SYAP1, CDKL5, UBQLN2, NBDY, RAB9A, GPR50, CHST7, SLC25A5, CASK, HSD17B10, STAG2, VBP1, SLC9A7, CCDC120, SPRY3, RTL5, XG, GPRASP3, SCML1, DGKK, EDA2R, F8A1, PIN4, IDH3G, ZNF711, VCF2, MAGED1, ZNF182, TMSB15B, L1CAM, HUWE1, AMER1, PRDX4, PUDP, TEX13C, NHS, C1GALT1C1, DOCK11, TBX22, PTCHD1, ZNF75D, MMGT1, EDA, NR0B1, VSIG1, TMEM35A, PCDH19, RAB40A, KLHL34, HCCS, GUCY2F, THOC2, PABIR3, FANCB, ZCCHC18, SLC9A6, TEX11, MAGT1, ZDHHC15, DKC1, RP2, RPS6KA3, RAB39B, MSL3, PDZD11, SUV39H1, NLGN3, SOX3, OCRL, BEX3, SPIN3, TCEAL1, CSF2RA, PIGA, MTM1, SHOX, ASMT, MID1IP1, ARHGAP6, RENBP, WAS, NUP62CL, PRRG1, TENT5D, KLHL15, OTUD5, SLC25A14, LHFPL1, CENPVL3, TSPAN7, RAP2C, YY2, ZNF630, TCEAL4, APEX2, MID1, CLDN34, TMEM164, BEX1, PIR, WDR44, XPNPEP2, ADGRG2, ZFP92, USP51, MTMR1, SATL1, FGF13, UBA1, VCX, RPS6KA6, ALAS2, GLUD2, LONRF3, CACNA1F, UPRT, HTR2C, NYX, SLC16A2, GABRE, MAGEB3, ATP7A, CDX4, CNKSR2, ARMCX6, MAGED4B, MAGIX, WNK3, PORCN, TRO, TREX2, MAGED2, MPP1, HTATSF1, MECP2, GABRA3, UTP14A, BEX2, PIM2, ARMCX5-GPRASP2, RPS4X, NAA10, FGF16, VCX3B, GPRASP2, STARD8, RNF128, GRPR, FOXP3, TRMT2B, PSMD10, UBE2A, FAM156A, DUSP9, LAS1L, SMARCA1, GPC3, BGN, G6PD, EMD, ARHGEF6, XK, MAP7D2, BCAP31, TBL1X, CFAP47, RTL8B, PPP1R3F, XKRX, SPIN2A, PAGE4, GPC4, KRABD4, CRIPTO3, MCF2, PLAC1, SYN1, RTL8C, DIAPH2, PRPS2, BTK, TENM1, JADE3, GPRASP1, SH3BGRL, WDR45, SLC25A53, PDK3, PLS3, LANCL3, OPHN1, PDZD4, KIF4A, NKRF, MTMR8, ACSL4, PHKA1, RAB33A, TMSB15A, AP1S2, SERTM2, PCSK1N, PABIR2, DMD, ZXDB, P2RY8, CSAG3, CHIC1, FMR1, MED12, SLC7A3, MOSPD2, UXT, CTPS2, ATG4A, IRS4, FAM133A, HPRT1, ATRX, COL4A6, EIF1AX, STK26, CETN2, SMC1A, PDHA1, SAT1, F8, PGK1, HNRNPH2, ZNF41, TMEM185A, ZNF157, CLIC2, SH3KBP1, PNMA6F, KDM6A, CCNQ, TFE3, EFNB1, MAOB, COX7B, NHSL2, ARHGAP4, RPGR, RBM41, HAUS7, GTPBP6, TMEM31, FAAH2, NAP1L2, DACH2, GYG2, GK, TMLHE, NALF2, LDOC1, MSN, ERCC6L, AKAP14, GDPD2, FGD1, TCEAL5, GDI1, DCX, UBL4A, ZNF280C, PHF6, SRPX, TSR2, MBTPS2, HEPH, ATP6AP2, ZNF275, TCEAL6, MORC4, ITM2A, PABPC5, CXorf58, COL4A5, ATP6AP1, PRAF2, TAB3, PRICKLE3, KLF8, TBC1D8B, ZXDA, MBNL3, ZNF449, HDX, MAP3K15, ZNF674, POU3F4, MAGEE1, ARSD, SHROOM4, MORF4L2, TMSB4X, PWWP3B, FLNA, RBMX, MED14, TSPYL2, DYNLT3, ZNF81, PRRG3, NAP1L3, RGN, SMS, GEMIN8, RIBC1, PHKA2, APOOL, DCAF12L1, SOWAHD, EOLA1, PRPS1, ELK1, PLP1, ARMCX2, ABCB7, SLITRK2, MID2, SLITRK4, TMEM255A, NSDHL, HSFX4, TCEAL2, TIMM8A, LAMP2, ARMCX3, ZFX, GPR143, SLC6A8, ZBTB33, PHEX, BRCC3, FRMPD4, AMMECR1, AVPR2, TNMD, SMIM10, ZMAT1, ACOT9, IKBKG, CEP290, PGRMC1, MXRA5, TCEAL3, NRK, RNF113A, MAOA, ZNF185, PFKFB1, APLN, PLXNB3, RPL10, STEEP1, FAM50A, PGAM4, SLC35A2, RLIM, AFF2, OGT, NLGN4X, SSR4, SLC25A43, HMGN5, TIMM17B, MAMLD1, NDUFA1, KANTR, PAK3, PNCK, DLG3, TCEAL8, KLHL13, ZRSR2, MAGED4, CENPI, BEX5, ELF4, WWC3, GLA, ARMCX4, TAF7L, MOSPD1, TCEAL9, RBMX2, SLC10A3, PJA1, GRIPAP1, IQSEC2, CCNB3, GPKOW, SLC25A6, SEPTIN6, PPEF1, CLTRN, CCDC22, TRAPPC2, TIMP1, FRMPD3, ZBED1, GNL3L, IGBP1, KLHL4, NUDT10, NXT2, SCML2, RBM3, ASB9, BCORL1, FAM199X, TRPC5, GAB3, ASMTL, TEX13B, ATP11C, CLCN5, SMIM10L2B, EFHC2, CD99, FTSJ1, IL3RA, PNMA6A, HCFC1, CDK16, ANOS1, RPL36A, EOLA2, ITGB1BP2, SYTL5, VMA21, TAF9B, USP27X, AIFM1, TSC22D3, APOO, REPS2, RPA4, PNMA3, NUDT11, NONO, DHRSX, RBBP7, ARMCX1, SUPT20HL2, IRAK1, IDS, CFP, UPF3B, NEXMIF, RTL8A, MAGEA4, MAGEB1, ALG13, ZCCHC12, ZC3H12B, GCNA, CA5B, CUL4B, CLCN4, CHRDL1, ARHGAP36, ARAF, SPIN2B, POLA1, ATP2B3, SHROOM2, TCEAL7, TXLNG, ZC4H2, KCNE5, NDP, RTL4, EIF2S3, ABCD1, HDAC6, VAMP7, XIAP, TMEM47, ZMYM3, TSPAN6, RTL9, BRWD3, USP9X, DRP2, SNX12, VEGFD, USP11, RAB9B, CSTF2, TCEANC, EGFL6, PNPLA4, GSPT2, HS6ST2, SMIM10L2A, PNMA5, PLXNA3, ARX, OFD1, BCOR, PLP2, YIPF6, BEX4, SLC38A5, MCTS1, FAM3A, CAPN6, VCX3A, MAGEH1, H2BW2, GRIA3, IL1RAPL1, FOXO4, IGSF1, ARHGEF9, LPAR4, ASB12, NDUFB11, PHF8, MTCP1, PABPC1L2B, H2BW1, AR, DCAF12L2, TAF1, RBM10, STS, LAGE3, INTS6L, CYBB, NKAP, SPIN4, PQBP1, SYTL4, RAI2, RRAGB, PCYT1B, DNASE1L1, CHM, CCDC160, FAM120C, BCLAF3, ZIC3, PABPC1L2A, EBP, GPM6B, RADX, HMGB3, RPL39, GPR173, PCDH11X, ZDHHC9

Column: mmc2.xlsx-Table_S3-gene_name
Genes (126): TSR2, INTS6L, SMC1A, RPL39, PLXNB3, ARMCX1, NAA10, CD99L2, NHSL2, ARSD, EIF2S3, WDR44, DGKK, RPS6KA6, STEEP1, FAAH2, TXLNG, THOC2, MAP7D3, APLN, TRAPPC2, NR0B1, CITED1, ACSL4, RBBP7, IGSF1, ZNF280C, APOO, BGN, RLIM, MORC4, TIMP1, TMEM185A, LAMP2, HTATSF1, GRIPAP1, ATRX, PUDP, RPS6KA3, DCAF12L1, TCEANC, NUDT10, MAGIX, TIMM17B, XIAP, RAB40A, MPP1, HDAC8, CCDC22, GPR173, GDPD2, MCF2, GABRQ, MXRA5, PCSK1N, GSPT2, NRK, ABCD1, MECP2, FLNA, GRPR, CA5B, MAP7D2, TMEM187, KLHL4, TBC1D25, PDZD4, FGD1, ZNF157, TSPAN6, RPGR, EDA2R, HUWE1, RTL5, PRPS2, GPC4, SLC25A43, SYN1, PQBP1, NALF2, PRKX, PIGA, IDS, NUP62CL, IRAK1, USP51, SOWAHD, PTCHD1, CHRDL1, ATP7A, SLC7A3, ZNF449, MAOA, TFE3, DDX3X, TRMT2B, PNMA3, ZNF185, PJA1, ACOT9, IRS4, RNF113A, SCML2, PIN4, RBM3, DCAF12L2, GRIA3, PGK1, ARMCX4, SLC25A5, SLC9A7, EOLA1, PIR, KIF4A, PDK3, ZNF41, SLC16A2, RIBC1, CENPI, HEPH, ARHGAP4, MAGED1, RTL8B, OFD1, SHROOM2, KCNE5

Column: mmc2.xlsx-Table_S6-Unnamed_2
Genes (8): IGSF1, PDK3, ATRX, APOO, PCYT1B, EIF2S3, CHRDL1, SHROOM2

Column: mmc2.xlsx-Table_S7-gene_name
Genes (8): APOO, PCYT1B, PDK3, EIF2S3, PRPS2, HUWE1, CHRDL1, GPC4
